Paper: PMC3475078
Source: Rummagene, which extracts columns of genes from supplementary tables. Genes are given as human symbols even where the study used another organism, and not in the table's order.

Column: 1476-511X-11-80.nxml--Unnamed_0
Caption: expression from baseline to follow-up in control and intervention groups are shown in Table **3**  Changes from baseline to follow-up in subcutaneous adipose tissue gene expressionCD68CCL2IL-6TNFαAdiponectinLeptinCD36LPLPPARγ11βHSD1SCDCNR1CNR2
Genes (8): CCL2, CD68, SCD, CNR2, LPL, CNR1, CD36, IL6
